Gene lists read by software from the paper's tables and supplementary files (Rummagene). Names were converted to human gene symbols, whatever the organism studied; row order is not kept.

Genes (1006): RPL27A, SRRM2, CCAR1, MYH9, TCF7, EFR3A, CALM2, MTF2, PPP4R2, RERE, MT-ND6, COX11, PPP6C, CTSS, WASF2, AHNAK, ARID1A, CNIH4, ACTN1, SCAMP3, USP10, PLEKHA1, CAPNS1, CD82, RBM6, CFAP97, LGALS8, PRKDC, HIGD2A, MORF4L2, PRKCH, MRPL42, RSRP1, NOP58, KTN1, CENPC, ARAP2, RBBP4, OXNAD1, HNRNPH1, USP1, PPP2R2A, ZC3H13, LYZ, CCDC88C, ARHGEF2, CDC42, KAT6A, TIFA, CTR9, IL2RG, POLR2L, MACROH2A1, SSH2, RAB10, MALT1, RAB1A, TRAT1, RBPJ, BCLAF1, TECPR1, PUM2, MIER1, FUBP1, HELB, ZNF24, FKBP4, ANKRD49, HLA-E, WAS, TMEM165, PPP1R15A, ARL4A, MBNL1, PDE3B, DDX17, KLF3, RPS26, ADAM10, PSMD11, APPL1, IFITM3, CCR7, CDK11A, ZNF493, TMC8, TMEM106B, RNF125, LIPA, CD48, VCP, YME1L1, S100A8, EIF5B, EML4, ACAP2, CNST, SRP54, SSB, GNAI3, GTF2E2, UBXN4, SAMD9, NBPF15, RRAGA, ATRX, ATAD1, XRN2, ZC3HAV1, LPIN2, ARHGAP25, RNF216, XPC, HERPUD2, EIF4A1, ERICH1, ARHGAP30, AKAP13, CD74, LUC7L2, DDX39B, FNTA, GIMAP7, SF3B1, PSMD2, CD40LG, CELF2, PCSK7, TSHZ2, RGCC, C1GALT1, AHSA1, MLLT3, NRDC, SMC1A, SPN, CD226, LINS1, GATAD2B, DDX18, EDEM3, USP48, RPL19, DENND4C, ARHGAP15, BAZ1B, CNOT2, MACF1, STK10, GIMAP2, DOCK8, EMB, GOLPH3, SMARCA4, SCML4, DDX3X, PPP3CC, RPS29, SPG7, MLLT10, TXN, BAZ2A, HSP90B1, ELF1, NCKAP1L, USP8, CFDP1, REST, IPCEF1, CDK12, NPEPPS, RFC1, PRKCSH, NIPBL, UBQLN2, KRAS, KLF12, OSBPL9, MORF4L1, CCNH, CCNDBP1, CAST, CRLF3, HECTD1, TSNAX, IQGAP1, RBBP6, BIRC2, RAP1A, EAPP, HNRNPA2B1, SLFN5, SRSF6, ANKRD10, MCM3, EIF1AX, SH3BGRL3, CDC40, SDHAF3, SYNC, IFNAR1, SMNDC1, UBB, PRPS1, B4GALT1, STK4, CAPZA2, PSAP, SMARCC2, PDIA4, FNBP4, ELMO1, GLT8D1, XRN1, TMEM87A, HLA-B, RNF138, JAK1, SMARCC1, MARCHF7, GLG1, LAPTM4A, ARID1B, NEMF, ATXN2L, PNRC1, ASH1L, CCM2, RPL7L1, SUPT16H, HIVEP2, KPNB1, MAP3K7, ADK, TCF12, UBE2E1, RAD21, VIM, SRSF4, ADD3, PPP4R3B, BTN3A3, USP15, TTC17, RTN3, TFAM, STING1, BLTP1, ATP1B3, DIDO1, RSF1, DPM3, KMT2C, ABCE1, PLEKHB2, ACTR2, TSC22D3, HLA-DRA, MTA2, TCF25, EIF4E, ITFG2, NFATC2, RAB3GAP1, OSGEP, MPHOSPH8, TMX4, GOLGA4, SAT1, XRCC5, OFD1, NPDC1, NSF, CYLD, VPS36, JMJD1C, AP3B1, ZNF292, S100A11, PRRC2C, PRKAG1, GPR183, TPP2, ITM2B, ZFP36L2, LIME1, AAK1, RBM25, TAF1D, RPS20, UBQLN1, CYTH1, THUMPD1, CDC42SE1, MANF, SH3KBP1, BIRC6, LGALS1, DPYD, KLF2, DYNC1H1, GOLGB1, PHF14, KIF22, PAFAH1B1, WDR6, DIAPH1, GNAS, RPA1, SNAP23, SON, SREK1, SETD2, PRRC2B, GSTO1, STK17B, CHD3, PLCG1, LMBRD1, SYNCRIP, S100A4, POGZ, NCF1, CLIP1, MYADM, PDCD10, VASP, BPTF, MTERF4, MIS18BP1, DDB1, MAN1A2, CD84, SFPQ, RNF213, PRPSAP2, NFATC3, DDX46, CIAO1, TDG, PCMTD1, GOLGA8B, ITSN2, ME2, KMT2E, USP16, ANKH, CNOT6L, RAPGEF6, NPAT, PCM1, TMBIM4, TSPYL1, SETD5, FOXP1, IQGAP2, TAOK3, USP9X, RB1CC1, ARL6IP1, CCNL1, ARID4A, ASF1A, SPTBN1, PUM1, CTBS, GPRIN3, HSPH1, PRKAR2A, PHC3, TRPM7, SAFB, TNIK, SEC31A, ANP32E, BSDC1, UBA1, SLC2A3, TAX1BP1, DCAF7, FAM107B, HSPD1, CD46, DUSP1, CAND1, ITK, NAP1L1, IMMT, GNL1, HTATSF1, WSB1, UPF2, FAM13B, SYNE1, GADD45B, IFNAR2, KAT6B, MAPRE2, LONP2, HNRNPD, HERC2, CAPN7, VPS4B, RBM14, TAF7, PPDPF, RNF19A, RTN4, SLC4A7, DYM, KCNA3, SLC38A1, CD96, JADE1, PLAC8, UBR5, HSP90AB1, CYP20A1, IVNS1ABP, GMCL1, UTP23, UBE3A, G3BP1, ZBTB38, TAF15, HSPA9, SMCHD1, HELZ, CCT4, USP14, MAT2B, SRPK2, CDC73, VHL, CCND2, SERINC1, NDFIP1, UVRAG, EIF2S3, CTNNB1, RAD23B, NUCKS1, NUCLEOLIN, TERF2IP, TPR, FLOT1, NSD1, SPSB3, LY6E, KLHL24, PCBP2, SEC22B, IKZF3, PPP1R12A, BRD2, RNMT, TMEM123, NUMA1, ARPC5, SAFB2, RBBP7, HIF1A, PTBP1, IL17RA, YTHDC1, PPP2CA, BNIP3L, CD3G, HSP90AA1, MTPN, ST3GAL1, RPL41, TERF1, UBXN11, ITGA6, SCAF11, MIA3, PABPN1, HDAC1, PYHIN1, PIAS1, BTG2, RAB14, LRRFIP1, TOP1, TMED4, UBE2B, AKIRIN1, CST7, ANKRD44, PWP1, HNRNPA3, CASP8AP2, TSPAN14, TIA1, EP400, HDAC2, NKAP, PRKAA1, TGFBR2, TARDBP, KPNA3, ATP1A1, PRKACB, PTPRCAP, ANKRD17, UBE2R2, GLOD4, LSM14A, DR1, CHD4, SESN3, PTPRC, DHX29, TAF3, NDE1, ZNF148, CD53, UBE2K, CAP1, HERC1, SRPRA, PRP4K, CISH, ATP6AP2, ITFG1, XBP1, USP3, ORMDL3, PLP2, CUL4A, RPS10-NUDT3, RNPC3, HSPA1A, HNRNPR, FIP1L1, KIF5B, DDX6, TTC3, IKBKE, CELF1, NLRP1, FNBP1, TMOD3, CAMK2G, SETX, ARGLU1, PASK, CLEC2D, POLR2A, MAP2K1, ATP6AP1, CD52, PPP2R5E, S100A9, MTDH, NCOA3, PARVG, PDCD4, CDC5L, ATXN7L3B, TMPO, SENP6, ETS1, OGT, SECISBP2, PARP8, IER2, AKTIP, TRIM56, ETNK1, ABCF1, SNRK, STK17A, RSBN1, APOL6, NCOA7, KLHL28, SMDT1, PRMT2, RICTOR, NKTR, SLC38A2, DARS1, CD47, WTAP, SYNE2, RBM39, ILF3, ZBTB44, ANXA6, MSL3, MT-ND4L, RBL2, RNF187, DDIT4, GPR174, CDC14A, USP34, RNF149, NGDN, EIF4G1, BRD4, PDCD6IP, UBA2, CDIPT, DIP2A, YY1, CDKN1B, ZCCHC7, NFKBIA, LBH, ZKSCAN1, IBTK, WDR33, CPSF6, NIN, DCK, CREBRF, SDAD1, BUB3, KANSL1, ZC3H7A, PHYKPL, NR3C1, WHAMM, USP33, GNG10, AASDHPPT, ODF2L, BTG1, RORA, ITGAL, PSME3IP1, CPNE3, IL27RA, ADSS2, PAPOLA, SRSF2, SEC63, ZBTB20, GON4L, RAB2A, CNTRL, GPBP1, DOCK10, CHD1, SP140L, NELFCD, MRPL34, TACC1, SORL1, SATB1, IRAK4, LAMP1, RAP1B, DHX15, PRPF38A, TXNIP, BOD1L1, USP47, LBR, CYFIP2, NUCB2, ABLIM1, FRYL, HNRNPA0, DYNLL1, CHORDC1, MLLT6, KHDRBS1, RALBP1, CUTC, SMARCA2, MTRFR, SMC5, TNRC6B, FAM120AOS, PRDM2, CSNK1A1, EPC1, SLAMF1, GTF2I, HNRNPAB, IFI16, HLA-A, VPS26B, ZBTB7A, VPS35, SPOP, SERINC3, PTPN1, CHIC2, PPP2R5C, RBM5, SRSF11, ERCC5, RNPEPL1, ZBTB25, ATP2B4, PCMT1, RASGRP1, HNRNPUL2, RBM27, SLTM, CHD2, ATP2B1, KLF6, STX17, RSRC1, MID1IP1, FBXO3, RAB11A, HNRNPU, CCDC69, AP1S2, KDM4C, ARMC8, PURA, USP4, SMARCA5, MAN2A1, UBC, EHMT1, KMT2A, NFKBIZ, LARS1, BCAP31, SLC9A9, ATF7IP, RNF115, XRCC6, POLR2B, PDE7A, PPHLN1, PSMA4, ZNF638, CEACAM21, BBX, THRAP3, IL6ST, OSBPL8, ITGA4, AKAP9, ERAP2, BCL11B, CCDC82, ZMYM5, CEP350, ITM2A, PFDN6, ATM, PSIP1, IL6R, RANBP2, ZRANB2, TES, MAT2A, ACTR3, ARID4B, GAPDH, ERGIC2, STK38, PRRC2A, ZFC3H1, RCAN3, STAG2, FAM133B, UBN1, RPS6KA3, YIPF5, C16orf54, CD164, RPLP0, MT-ND1, LRBA, TMEM248, GLUD1, PTPN4, NSFL1C, UFL1, DDX21, SLC7A6, UHMK1, CANX, PPP1R2, PHIP, BRWD1, PTBP3, VPS13A, MARCKSL1, MORC3, ARPC4, TXK, SHOC2, RASA3, RPL38, ROCK1, ZMYM2, WAC, EIF4A2, TRIM38, LCP1, PIK3R1, PTGER2, MAML2, NLRC3, LNPEP, XPO1, RAB29, RNF34, RRP1B, POLR2J3, KDM5A, DHX36, REL, DDX24, TMX1, U2AF2, LUC7L3, MBP, CCT2, PNP, CLK1, RNF13, INPP4A, DNAJC7, ANKHD1, LMAN1, DNAJB14, CREB1, PHF3, PSMB3, GCC2, SERINC5, IRF2BP2, BDP1, AP3M2, TTC14, SUMF2, MYLIP, TMCO1, PDHB, IDS, ALDH9A1, SRRM1, DCAF8, RALA, SBNO1, SPEN, EIF5A, CAPZA1, HNRNPL, TSN, ZNF302, FUS, CDK17, BZW1, STAT3, PCF11, TNFAIP8, MYCBP2, GSK3B, PSMB8, INPP5D, EPRS1, ICAM2, H4C3, SPTAN1, UTRN, SRSF1, PPM1K, VPS13C, ANP32A, SYNRG, TRA2A, SLU7, HLA-DPB1, TUBA1B, SMC3, CAMK4, STAT5A, VTA1, MAP3K1, HP1BP3, PPP4R3A, PRKX, LENG8, FBXO9, EIF3A, ARF6, TRANK1, SLA, TMF1, VEZF1, HOOK3, SSR1, VMP1, TGS1, SMC4, TLK1, PNISR, SMG1, THOC2, IARS1, CNOT8, PPP1CB, TNFAIP3, NOSIP, GOPC, EPB41, PRPF38B, MDM4, SPATA13, CFLAR, ATXN7, TRIP11, GBP4, CTCF, ECHDC1, SRSF5, ARL8B, TAP2, TGOLN2, RC3H1, IKZF1, MRPS5, RAF1, AFTPH, SEPHS2, ZFAND6, MBD4, CRBN, CYTIP, EBPL, TUBA1A, NIPAL3, CYB5B, GRB2, PPP6R3, RPN1, ANXA5, RAP2B, FOXN2, PRPF40A, PYCR2, WIPI2, YWHAZ, N4BP2L2, CUL5, RTF1, ZNF644, JAK3, RSBN1L, KIF2A, TRNT1, AFF4, BAZ1A, NFATC2IP, MAN2B1, LIMS1, ARF4, JUNB, DNMT1, IST1, ARHGEF6, IL7R, RPL23, RAP1GDS1, HSPA5, WNK1, EIF4EBP2, MCL1, PAK2, MAPK1, ANXA7, RECQL, TCERG1, PRPF8, WAPL, ACTR10, UBE2G2, UBLCP1, APBB1IP, PSMC6, ARF3, GPATCH8, RASA2, VPS26A, PHF20L1, EVI2A, PPM1B, PBRM1, NASP, RASSF3, HLA-DPA1, KDM2A, TNKS2, MOB4, NCOR1, PNN, PITPNB, CHMP4B, STX16, RPA2, UBTF
Column: 41514_2024_185_MOESM8_ESM.xlsx-CD4_Tcm-name

Genes (1127): KRI1, PRPF38B, RBM5, CELF1, VASP, SMCHD1, EIF1AX, KRT10, PIAS1, HELZ, PSMC6, GNB1, BIRC6, G3BP1, CYB5B, HELB, GHITM, LGALS1, HLA-DQB1, AKAP13, PTK2B, TAF3, NAA20, CSNK1D, PURA, ABCE1, TMCO1, COPG1, RGCC, DYNLL1, BDP1, C1GALT1, PRMT2, MYLIP, PTGER2, PHF20L1, STK10, PRKAR2A, STAT5A, RPA2, TNFAIP3, ZBTB1, IQGAP2, UBE2B, KLF12, GLOD4, CD82, BCLAF1, SMDT1, KRAS, GSK3B, TMPO, NAP1L1, OGFR, SCAMP3, DPM3, INPP5D, C16orf54, ARID5A, PLP2, ETS1, PRPF8, S100A8, MTPN, VPS4B, RNASEH1, CABIN1, CDK2AP2, CMTM3, HNRNPUL1, NUTF2, RBBP4, ITM2C, NEMF, GNAI3, IQGAP1, NSMCE3, CHD3, SP100, RBMS1, DHX15, UBR2, CDK11A, PLEKHA1, MT1X, FDPS, CERK, OAS2, PPM1K, CD53, RSBN1L, TMEM258, HUWE1, PNRC1, FKBP11, PAG1, ARF6, EIF4A1, RAB8B, ITM2A, IFI16, FXYD5, SMC5, ARF4, STING1, ANKRD49, CUL5, NRDC, ARID4A, PPP1R2, TMC8, RNF125, RAD50, CD40LG, DNAJB9, CLK1, WNK1, MTA2, PABPN1, INPP4B, H2AZ2, SP3, NUDT5, ZNF493, CERS2, FLOT1, MARCKSL1, YME1L1, RNF213, DR1, XPO1, TRA2A, EIF2S3, UBXN4, TMEM109, APBB1IP, CHIC2, CDV3, SDHAF3, GON4L, ARID1A, TPM4, CD4, SRSF8, HERC1, ZNF217, KLRK1, COG5, VCL, MYADM, APOL6, SNX6, DDX24, TOP1, SF3B1, RASSF3, PFDN6, UBQLN1, GADD45B, AAK1, GLG1, USP4, NAA10, SLC38A10, CD47, TC2N, XBP1, DOCK8, HLA-DRB1, ACTN4, PSMD3, ODF2L, HSPA1A, PNKP, YWHAZ, NASP, GNL1, SMC1A, RAB1A, SHOC2, TOR1AIP1, RALBP1, PNN, RFC1, PLAC8, TPP1, P2RY10, ZKSCAN1, LCP1, SAFB2, CYTH1, CD8B, GPR171, EHMT1, ADAR, HSP90B1, LBR, WSB1, TPP2, FAM120AOS, YY1, YIPF5, CCR6, PNP, CELF2, LUC7L3, GTF2I, LIMS1, TNFSF10, IL7R, VCP, RPS20, STT3B, DDX17, LPIN2, ATP6V1E1, DOCK10, SRRM1, RTN4, BAZ1B, GBP4, POLR2B, GOPC, OSTF1, CMTM6, U2AF1L4, PDE7A, BRD2, SF1, SEPHS2, PUM1, JAK1, ANP32A, HOPX, ELF2, PYHIN1, TIPRL, MT-ND6, BAZ1A, DNPEP, PPID, UBE2J1, PPP4R3B, SNRPN, LINS1, CD48, SMARCA5, CNOT6L, HNRNPL, IL6ST, KTN1, DEK, SRSF1, USP15, ARPC5, NUP50, SETD5, SETX, PDE3B, ARL4A, PHF3, NUMA1, PPP4R2, TBC1D5, CDK12, ANKRD11, MANF, PAPOLA, SCAF11, NDUFB1, KCNA3, EBAG9, POGZ, ARMC10, ANKHD1, PJA2, RAB11A, TMF1, ZNF638, EPB41, RAB14, DCK, ACAP2, CD96, DHX9, SPATA13, NFATC2, UBE2K, MED30, RAB5A, FBLN5, ATF7IP, SMARCA4, ARL6IP1, LRRFIP1, GOLGA8B, RPN2, RPLP1, FOXP1, BTG1, GIT2, MFSD1, USP33, KLRG1, HDLBP, PITPNC1, HP1BP3, PNISR, AGGF1, WTAP, MAN1A2, HNRNPAB, FIP1L1, FLI1, HDAC2, KLF6, BTG2, PCBP2, SLFN5, WDR54, ITGB7, UBE2G2, ATXN7L3B, CCND2, MORC3, CTR9, HNRNPD, TMEM170A, MORF4L2, CPNE1, IARS2, CYBA, KLF2, NPEPPS, NDE1, BLTP1, STAT3, EIF2AK1, N4BP2L2, PAK2, PPP4C, SLC25A45, GNAI2, PUM2, PHF14, POU2F2, CCNDBP1, GPBP1, TTC3, NKTR, XPC, SPTAN1, TERF2IP, SLAMF1, CREBRF, LY75, RPS10-NUDT3, HSP90AA1, HLA-A, MOB4, CAT, PRKCH, OFD1, CHD1, RAB29, MRPL42, NUP210, ZC3H13, MKRN1, UBE2E3, ACTR6, ELF1, RTN3, RAPGEF6, ASXL1, LNPEP, ARPC4, PRRC2C, USP14, PIK3R1, XRCC5, GOLT1B, KANSL1, RASA2, OSBPL8, GNA13, ZBTB38, CD28, CITED2, YBX1, MLLT6, SLC2A3, RNF139, NIPBL, RNMT, ASF1A, AASDHPPT, RNF149, CHST11, SNRK, LGALS8, KDM4C, TNIK, ZBTB35, RSRC2, LRBA, PPP2R2A, NARS1, RPS29, TACC1, PCF11, PCMT1, PPP2R5E, CAMK2G, PHTF2, CCDC167, RB1CC1, AHSA1, MYCBP2, SESN1, ABLIM1, ASH1L, CNST, GIMAP7, YTHDC1, SPN, SERPINB9, LAMP1, NPDC1, DIAPH1, SEC31A, MALT1, EIF3A, UTP23, TAOK3, GNL3, PDCD10, SDAD1, POLR2L, CNOT8, SON, IDS, IKZF3, VPS36, OSBPL9, CFLAR, CHD4, STK4, MYH9, NLRC3, RBM39, ARCN1, PDIA4, RABGAP1L, ATF1, IVNS1ABP, HERPUD2, YIPF4, RPN1, HSBP1, ARL5A, RAB27A, LARS1, NLRP1, STAT5B, DUSP1, SYNE1, COPZ1, ZNHIT1, SSH2, CCDC28A, BRWD1, SMNDC1, TMEM167A, MDFIC, TNKS2, HOOK3, CREB1, CYLD, CARD8, DNAJB14, HSP90AB1, MAP3K1, EDEM3, CAND1, RAP1B, CYP20A1, PPP2R5C, CD8A, KLHL28, PDCD2, ETNK1, SEC63, ACTR2, PRP4K, PTGER4, MORF4L1, RICTOR, ZMYM2, LYZ, ZNF800, THOC2, HERC4, DYNC1H1, ZC3HAV1, NSA2, NUCKS1, S100A9, SAT1, STK17A, PCSK7, ZC3H7A, TIMMDC1, NCOA7, CD247, RPL23, ARGLU1, EIF4E, MARCHF6, CLSTN1, CNTRL, UCHL5, TMEM165, PTBP3, CUL4A, BRD4, SLA, CYB561, MIS18BP1, GLUD1, RBL2, VEZF1, RPS6KA3, EMC7, ANTXR2, CTDSP1, SREK1, HLA-DPA1, TMBIM4, ADD3, CD46, ZNF24, TARS3, CAPN7, SRP68, IMMT, CACYBP, RBM27, ARL14EP, RPS10, BCL11B, KIAA0040, GOLGA4, HNRNPR, LMBRD1, PPM1G, LGALS3, VIM, RBM33, RSF1, DDX21, SETD2, HSPA9, ARF3, CCNH, XAF1, MSN, UBA1, TMED5, ORAI1, MID1IP1, BBX, DDX6, MT2A, TCERG1, GAPDH, EAPP, ZNF106, RAD21, ITK, COMMD8, TTC14, LIME1, THUMPD1, PSMD1, MAT2B, PPWD1, SMG1, USP16, IFI6, AFF4, PPP1CC, PPP1CB, SACM1L, CRLF3, UBXN11, RBBP6, SNF8, STOM, CBLB, RAP2B, EMB, LZIC, ELMO1, SERINC3, TMEM43, YWHAH, SREK1IP1, EIF2AK2, RBM25, PCMTD1, ATAD1, VHL, CDIPT, TNFAIP8, SYNRG, TNFRSF1B, RPL27A, COPB2, CAMK4, XRCC6, PTPN1, SLC38A2, IL27RA, TAF1D, CIAO1, SMARCC1, MTF2, UFM1, JAML, SF3B3, NPAT, TVP23B, TRNT1, MIER1, SAMHD1, DHX36, C6orf89, ANP32E, JMJD1C, MYO1F, NEK7, TMBIM6, RPLP0, UBE2Q2, SLC38A1, TMEM106B, CDC73, CEP350, RNPC3, TSPYL1, ERGIC2, IFITM3, SNRNP200, NR3C1, NGLY1, RBPJ, GPATCH8, COPA, ERAP2, ERCC5, C1orf162, RANBP1, EIF4G1, ERICH1, ITGAL, PTPN7, FAM13B, PTTG1IP, GPR183, KAT6A, SPTBN1, CAPZA2, ZFAND5, WAC, VTA1, CYFIP2, TAF15, MLLT3, RPS2, ADK, TIA1, IFNAR1, CLTB, FMNL1, ZNF302, LMAN1, RPS26, MACF1, HNRNPU, EPRS1, ADSS2, RECQL, USP47, PPP1R15A, BTN3A3, UCP2, EIF5A, C19orf25, NFX1, TMEM248, TSPAN14, HNRNPA0, ITFG2, MBP, ST3GAL1, NUCB2, DDX18, EBPL, LBH, MICU2, PTPRC, SEC22B, EEF1D, PWP1, PRPS1, ORMDL3, SFPQ, STK17B, CD164, RPS9, CHD2, PPDPF, IDI1, CSNK1A1, ATP2B4, SP140L, RAD23B, ROCK1, IER2, SRRM2, CRBN, CCNL1, IFNGR1, CCAR1, TLK1, ATP1A1, SYNCRIP, TAX1BP1, PDCD6IP, CDKN2AIP, SMARCE1, ARID1B, FUS, LASP1, KMT2C, MYBL1, ZNFX1, CRIP1, ARPP19, MAT2A, LAPTM4A, RAP1A, KAT6B, HNRNPH1, SLC7A6, RNF216, SH3KBP1, EPC1, RSRP1, LSM14A, RPS6KA5, DDB1, KHDRBS1, ABCF1, CAPZA1, ANKRD13A, DCAF8, ZFR, WAPL, CD84, PRDM2, RPL38, LONP2, SBNO1, CD52, PTP4A2, SYNE2, RAF1, RPL19, U2SURP, TPGS2, PPM1B, ITSN2, NIN, SERINC1, STK38, EMC3, ILF3, RAB10, CPNE3, AKNA, KLF3, RNF34, CAP1, SRP54, CCDC88C, AHNAK, C1orf35, TTC39C, PRKCB, TMOD3, FAM133B, RTF1, NCK1, ATG12, PBDC1, UBC, DDX3X, TCF25, HDAC1, NCOA4, SRPRA, USP3, USP1, TES, PRKDC, VPS35, DERL1, CHURC1, USP36, USP9X, DOCK11, LST1, AP1S2, CDC14A, IL2RG, ZNF292, ZNF430, COPB1, PTPRA, UBE2E1, DENND4C, RALA, PLCG1, TMEM87A, KPNB1, HIF1A, CD3G, H4C3, TAF7, BCAP31, WDR82, ZRANB2, RCAN3, IL17RA, HLA-B, DIDO1, CLTC, DCAF7, IKZF1, ADAM10, DPYD, WASF2, RASGRP1, STAG2, SDCBP, PRPF38A, NSD1, ARL8B, RANBP2, MIA3, GSPT1, TRANK1, RPA1, ITGA4, CCDC69, DDIT4, EIF5B, SMARCC2, POLR2A, SRSF4, CDC42EP3, RAB6A, ASXL2, CCDC91, SENP6, MLLT10, ATRX, S1PR4, APOBEC3C, ATP1B3, FYTTD1, HNRNPA2B1, ANKRD44, CCT2, TUBA1A, PSENEN, GTF2E2, DUSP2, TGFBR2, SSB, PRRC2B, SMC3, PITPNB, TIFA, MACROH2A1, CALM2, FHL1, ATP6AP2, PPP3CC, STX17, EIF4A3, UFL1, CDC42, STX16, CCDC66, ANXA6, TRAF5, ATM, DNMT1, FNBP4, COPS8, GIMAP2, UBQLN2, USP48, TARDBP, TNRC6B, SPCS3, UTRN, RORA, WAS, XRN2, SET, B4GALT1, CENPC, CAST, KIF2A, BIN1, TCEA1, CCDC12, PAFAH1B1, RNF115, NUCLEOLIN, ZFAND6, SSR1, KDM2A, HK1, RNF11, ZBTB44, MYC, TGOLN2, VPS26B, SATB1, PRKCQ, ARHGEF6, PRKACB, PTPN4, TMEM123, CFAP97, CDC40, C11orf58, MCL1, USP8, HBP1, ITGA6, ZFC3H1, RIOK3, BSDC1, CTSS, PHYKPL, TSNAX, EXOC4, RBM4, IL6R, MAPK1, ARMC8, ANXA5, USO1, CTCF, SUPT16H, SPOP, SERINC5, GCC2, SCML4, KLRB1, CDKN1B, TPR, TGS1, PHC3, USP10, HIGD2A, FOXN2, GNAS, GPRIN3, TOX4, GATAD2B, KAT8, TLE4, FNTA, BZW1, MAML2, MAPRE2, IFNAR2, PHIP, PPP2CA, NOC2L, SPG7, BAZ2A, EML4, IRAK4, VPS13C, GPR174, ARID4B, SRSF2, MAP2K1, MBNL1, ZBTB20, ATXN2L, FRYL, PSMD11, CREBL2, SECISBP2, DNAJC1, LUC7L2, OSGEP, RNF19A, PCM1, MTDH, TMED9, AKAP9, MT-ND4L, FKBP8, UBE3A, UBTF, BLOC1S4, RBM14, GNB2, GIMAP6, ARHGAP30, FLT3LG, DCAF5, DNAJC3, SNX3, TMED4, NKAP, WDR33, CTSB, KDM5A, PDS5A, PSMA4, PDE4B, BPTF, RBM6, HNRNPH2, MAP7D1, OARD1, UBA2, MTG1, HSPA5, GRB2, RSBN1, RAB7A, WIPI2, FBXO9, SAMD9, POLR2J3, ADD1, ALKBH5, XRN1, RPL14, ACADM, DNAJC2, FUBP1, REL, IPO5, ACTR3, HIVEP2, ATXN7, PDCD4, FAM107B, GOLGB1, SLTM, TLN1, UHMK1, TMEM50A, EVI2A, LENG8, FGFR1OP2, PSAP, NDFIP1, REST, ARAP2, PSIP1, HNRNPA3, ZNF148, RPL8, KMT2A, ARFGAP3, NCKAP1L, CNIH4, CTNNB1, ARHGAP25, PSMD2, COQ10B, NME4, DDX46, SLC40A1, RRP1B, MPHOSPH8, HLA-DPB1, PRKAR1A, CLEC2D, SUPT20H, ALDH9A1, C12orf75, TXNIP, ITM2B, CANX, STT3A, EIF4EBP2, TMX4, SRSF11, PRKX, GOLPH3, ZNF91, PRPF40A, USP34, ATP2B1, TFAM, PPP4R3A, HTATSF1, CD226, FNBP1, ERAP1, CHORDC1, FBXO21
Column: 41514_2024_185_MOESM8_ESM.xlsx-CD4_Tem-name

Genes (878): ARPC5, EIF2AK1, ITGAL, CCDC91, PCSK7, DDX6, SRSF11, PFDN6, ARHGAP30, ZNF292, APP, RAPGEF6, YY1, CREB1, KRAS, RAB3GAP1, NUMA1, HIGD2A, MYADM, KAT6A, VPS4B, ADTRP, BLOC1S4, USP15, CISH, FXN, TGOLN2, SNRK, CNOT6L, CCNH, CAPZA2, G3BP1, HNRNPR, XRCC6, ECHDC1, SLU7, ZBTB20, SUPT20H, ZFP36L2, PTP4A2, PPM1K, GPBP1, PAK2, MYLIP, AKNA, FYN, PRPF40A, ACIN1, CDIPT, RNF216, UBC, NDFIP1, TIA1, SAFB, BDP1, PRPF8, MDM4, ZBTB35, DPYD, GNAI3, STK17A, MTERF4, IQGAP2, USP47, SECISBP2, AGGF1, VIM, UFM1, CCR7, ADAR, RCAN3, TMEM87A, CTDSP1, KMT2A, SAFB2, PABPN1, NCOR1, FNBP4, HECTD1, RBL2, HERC4, LRBA, DNPEP, SSB, CNIH4, CLINT1, RAB29, PCM1, S100A9, RNMT, WASF2, DENND4C, MT-ND1, AP1S2, ZNF148, ASCC2, TMF1, DDIT4, STK38, TSC22D3, HDAC2, S1PR4, RBM33, TLK1, SSBP2, DDX21, BTN3A2, RFC1, RNF213, SLC38A1, FCGRT, RASA2, PTPRA, TMEM106B, VPS13C, CD82, IKZF1, SPG7, RPL38, ZNF22, ODF2L, SEC63, MORC3, KAT6B, SP3, TUBA1A, PITPNB, PACS1, CLEC2D, TCEA3, KLF12, DPH5, ADSS2, ARHGEF6, IARS2, EMD, PHF20L1, LARS1, POLR2J3, TMC8, TMPO, FIP1L1, SETX, NUP50, CCDC69, GOPC, MTG1, ZCCHC7, S100A8, ZRANB2, DHX36, AQP3, PNISR, KLF3, PDE7A, AKAP13, ABCE1, NCOA4, AKIRIN2, EIF5A, USP4, PHYKPL, BNIP3L, KDM5A, RNPC3, ZC3HAV1, SON, PPP4R3B, VEZF1, CD3G, MIA3, CNTRL, SUPT16H, KPNB1, C16orf54, CEP350, EVI2A, IL32, GRAMD1A, NR3C1, RPL19, C19orf25, TLN1, ITFG2, ZNF638, PPP4C, PAFAH1B1, SPTBN1, IL17RA, PLAC8, RPRD2, AK5, SRSF2, PPP3CC, TXNIP, TOX4, APBB1IP, IFI6, CIAO1, CDKN2AIP, SMARCC2, METTL9, FAM107B, MALT1, BRWD1, RPL8, RPL13A, NGLY1, RABGAP1L, SF3B1, PPHLN1, SLC71A1, WSB1, RAD23B, VHL, IL27RA, BTN3A3, EFCAB14, LIME1, SNX3, TAF3, MRPL42, PNRC1, ACTR10, CAP1, PRRC2A, TSPAN14, PTGER2, NCKAP1L, CAPN7, KMT2E, CYRIB, IPCEF1, THEMIS, TRAT1, TCERG1, XRN1, YBX1, USP16, IGFLR1, CMTM7, PTPN4, DDX18, WTAP, TNIK, TIMM8B, GOLGA4, ATXN2L, LEF1, SMARCA5, LINS1, VTA1, ZNFX1, CUL4A, UTP23, RSRP1, FOXP1, SNAP23, GNAI2, RTN4, VPS26B, SLC35H1, ANKHD1, RSBN1L, U2SURP, FBLN5, PRMT2, RB1CC1, RPS2, NUCB2, AKTIP, FUS, ZNF106, DDX3X, ZNF302, SOD2, SP110, MOB1A, PLEC, ARHGAP15, GRHPR, USP33, S100A4, HERPUD2, PPP4R2, CHD2, RTF1, SNX1, ATP6AP2, TNFAIP3, RPL27A, RPS26, CNOT8, NSA2, SAT1, STT3B, NPEPPS, N4BP2L2, FBXO3, CCT5, RPS3, CTSC, DYNLL1, PAPOLA, JAK1, KRI1, EAPP, API5, EIF4EBP2, RORA, ADAM10, PCF11, PNN, CTR9, BTG1, NAP1L1, VCP, KANSL1, HDAC1, FUBP1, TES, TAF15, TSPYL1, PHIP, NLRP1, MOB4, UBXN4, CD48, SEPHS2, DPM3, EIF5B, NKTR, XPO1, KLF2, LCP1, CREBRF, SNRPN, UBA2, DCAF8, RBM6, YWHAZ, LYPLA1, RANBP2, CD164, SNX6, ALDH9A1, RIC3, SERINC5, CENPC, BAZ2A, DNAJB14, H3-3A, OFD1, CPNE3, UBE2E1, WAS, CLTB, ZNF24, SASH3, TMEM248, PSMB4, RAB10, YTHDC1, KIF5B, BAZ1A, ABLIM1, TNRC6B, ACAP2, PDCD10, ZBTB25, DDX46, ZKSCAN1, ARPC4, FXYD5, CCND2, CD96, ADD3, ANXA6, SLC38A2, SPCS3, RAF1, PTPRCAP, CRBN, UBTF, PRKRA, ALG13, SFPQ, RASSF5, SCAMP3, CAMK4, TSNAX, PDCD4, ZC3H13, TNKS2, SYNE1, PRKCH, NFATC2, ATXN7, MT-ND6, UTRN, PSMC6, ELMO1, CASP1, NEMF, ATAD1, AP1M1, FYRD1, EIF3A, COPB1, DPP4, ID2, PHC3, ANKRD10, CAPZB, BPTF, ADD1, MBP, GNPAT, CAND1, SRSF4, SRRM1, BBX, ARID4A, MLLT6, CRLF3, HLA-B, CHD3, AAK1, TARDBP, ANKRD49, ARGLU1, RPIA, IKZF3, GSPT1, SEC22B, TAX1BP1, CDC40, TOP1, SLTM, YIPF4, S100A11, USP34, ITGA6, IVNS1ABP, DDX24, SECISBP2L, CCDC88C, ARF4, UBE3A, HIF1A, GOLPH3, CHURC1, YME1L1, WNK1, RASSF3, ANAPC5, RAB14, SMAD2, H2AZ2, CAST, SLFN5, THOC2, SETD2, LPXN, SCML4, CYFIP2, IL6ST, PLEKHA1, CENPK, NUTF2, STMN1, LENG8, DYNC1H1, CAPZA1, STRAP, SPOP, UBQLN2, ACTR2, DDX17, H4C3, PPP2CA, BIN1, GPATCH8, RNF125, ASH1L, SMDT1, SPN, NIPBL, GLG1, EML4, EMB, ITSN2, NBR1, ROCK1, RNASEH2B, PPP2R5C, ARID4B, EIF1AX, KLF6, MYC, RBBP6, FBXO21, OGT, RBM5, TTC17, EPRS1, CD28, GNAS, SORL1, CBLB, CTNNB1, RNF11, PTPRC, CHD1, DENR, IER2, BRD4, PTPN1, TERF2IP, PRKACB, SMARCA2, NUCKS1, DHX9, PTBP3, ATF7IP, NASP, HMGB1, GZMM, PSIP1, IL6R, CAMK2G, PRKAR1A, RBBP7, MLLT3, USP1, LPIN2, JMJD1C, CITED2, WIPF1, ARHGAP25, SRPK2, CDC42, SAE1, CRTC3, NAA16, ARHGEF2, MAML2, ACTR3, UHMK1, VPS36, SRRM2, TMEM123, KIF2A, AFF4, IFI16, KTN1, IQGAP1, MPHOSPH8, HNRNPU, DOCK10, GRB2, PRRC2B, SDHAF3, BCL11B, GON4L, TC2N, ZDHHC6, UBQLN1, CD47, SBNO1, HSPA9, MACROH2A1, PRKDC, LNPEP, TGS1, NIN, AKAP9, HP1BP3, PRPF38B, MBD4, RPN2, PHF3, TNRC6C, SYNE2, LSM14A, SGTB, PPP2R2A, EID1, BCLAF1, USP14, IRAK4, ELP2, RAD21, HNRNPA3, DRAM2, TECPR1, MICU2, P2RY8, LUC7L3, CARD8, STK17B, SNRNP70, XRCC5, PUM2, MSN, CTSS, PLCG1, ITGA4, WAPL, STX16, HSPA5, DR1, GCC2, RAB2A, WDR33, ILF3, UBE2G1, HK1, NRDC, USP3, LRRFIP1, BIRC2, PDS5A, PAG1, TGFBR2, RBM22, SRPRA, THUMPD1, RICTOR, HERC1, CFLAR, CYTH1, PPP1R12A, RAP1A, LBR, CREBZF, NOG, KHDRBS1, SRSF1, TTC3, DCAF7, RPL23, PPP1R2, MCTS1, STAG2, NUCLEOLIN, SP140L, ZFAND6, SNRNP200, SNRNP40, ITM2A, TMOD3, DCK, RAB6A, STARD7, CELF1, PCED1B, CANX, SH3KBP1, GNG2, EEF1B2, SERINC3, PIAS1, ST3GAL1, MTPN, EPC1, SATB1, XRN2, LUC7L2, CD52, JAML, ELF1, SMARCC1, TMED4, STX17, CCNL1, CMTM6, ANP32E, PRDX6, PCMTD1, FNBP1, DCAF11, SFI1, TCF25, BRD2, AASDHPPT, TMEM63A, POLR2L, CRIP2, PLP2, PIK3R1, SETD5, FGFR1OP2, CYLD, MARCKSL1, MAPRE2, ITK, PSMA4, MT-ND5, REST, MARCHF6, SOD1, DUSP1, TRIM44, COMMD7, HSPA4, TNFSF8, ZMYM2, SET, NOC2L, RPS20, PDCD6IP, PCBP2, STAT3, IDS, LBH, RPL36AL, IFNAR1, PUM1, CYB5B, PHF14, ZNF493, PDK1, ERGIC2, JAK3, INPP4A, MYH9, MIER1, VPS35, HSP90AA1, FRYL, ARF6, EIF4G2, TAOK3, MT-ND4L, SCAF11, TMBIM4, SLC7A6, FAM133B, NPAT, ITM2B, GRAP2, RAP1B, XAF1, C1orf162, ZNF800, OSBPL8, CCAR1, NFATC3, MTF2, MAP7D1, FLT3LG, VASP, HNRNPA2B1, RPS29, FLI1, KDM4C, KMT2C, FNTA, RPL14, PITPNC1, CELF2, MACF1, RRP1B, GIMAP7, CNST, PTK2B, CHIC2, HNRNPH1, CYTH4, LONP2, HELB, BZW2, UBE2E3, UBE2F, PRP4K, UBE2G2, RPS10-NUDT3, ZFR, MZT2A, ADK, RASGRP1, RIOK3, RPS9, ERP44, PPM1B, ZNF207, CD46, SFSWAP, HNRNPD, STK4, MSL3, DOCK8, DIAPH1, RBM27, ERAP2, RBBP4, SMG1, EDEM3, LYZ, OSGEP, GLOD4, AKIRIN1, ZNF91, ACAP1, MRPS5, POLR2B, SYNRG, UBA1, DNAJA2, CSNK1A1, SLC25A45, RBM25, ATP2A3, PPP4R3A, ATRX, ACTN1, EPB41, HNRNPL, WIPI2, AHSA1, SMCHD1, PPP1CB, GLUD1, LRRN3, TPP2, CD40LG, ANKRD44, SSH2, SYNCRIP, SMC3, ERICH1, ATM, TTC14, LMAN1, EIF4G1, RSF1, ARL8B, PIM1, ATXN7L3B, GTF2I, TMX1, PRRC2C, CFDP1, MTDH, TMEM183A, RSBN1, ETS1, TAF7, KXD1, SKAP1, DHX15, PPP1CC, ZFAND5, BZW1, TCEA1, RBM39, GAPDH, NDE1, SNRPE, IMMT, MYCBP2, IL7R, KDELR1, CTDSP2, BIRC6, NIPAL3, UBE2B, HSP90B1, BNIP2, MBNL1, KRT10, SFXN1, LIMS1, NFKBIZ, BACH2, TRA2A, SENP6
Column: 41514_2024_185_MOESM8_ESM.xlsx-CD4_Tn-name

Genes (830): RSBN1, LYRM2, EML4, MPHOSPH8, USP10, ABRACL, OXNAD1, CITED2, CD84, VEZF1, CELF2, SON, IL2RG, TNRC6C, SLFN5, CASP8, PTPN1, SPOP, RORA, GIMAP7, FRYL, CRLF3, PDE3B, C16orf54, PSMB3, ATF7IP, JMJD1C, PHF14, ARAP2, NSD1, PRRC2B, RAP1A, PYHIN1, KDM2A, XRN2, TGOLN2, RAD23B, MDH1, PDCD6IP, ZFP36L1, GBP1, PRRC2C, PYCARD, LCP1, CENPC, ANP32A, NDUFV1, TRA2A, DSTN, TNIK, SYNE1, CHD9, NRDC, PNN, TES, YY1, SAFB, PCMTD1, ADD1, RBBP4, REL, MCL1, ARPC4, UBTF, G3BP1, PLEK, TPP2, CHD2, YTHDC1, S1PR1, NKG7, NUCKS1, LAPTM4A, POM121C, BAZ1A, MAN1A2, MAN2A1, ADAM10, MYCBP2, SMC1A, BNIP2, ARHGEF3, EIF3A, CCT5, CSNK1A1, SCAF11, RECQL, GCC2, ZEB2, NLRC3, SSR1, LMAN1, SND1, TNFAIP3, PRPF38A, SLC38A1, LAMP1, ALDH9A1, STK38, EIF5B, LNPEP, MRPS31, NPAT, POLE4, PHF20L1, SFXN1, ACTR3, ANKHD1, DDX21, RAP2B, KRAS, CAMK2G, CAPN7, PPM1K, IFI16, PRKAR2A, IKZF3, U2SURP, MAPRE2, GON4L, IRAK4, EIF5A, RBM6, ZNF276, ANAPC13, MAT2A, FNBP4, SLC2A3, THOC2, PLAC8, PRF1, HNRNPAB, FOXP1, STK17B, IL7R, ZRANB2, SYNCRIP, RCAN3, HSP90B1, CFLAR, DYNLL1, PCF11, SSB, HNRNPA2B1, INPP5D, SMARCC2, FDFT1, PAPOLA, HIF1A, CTNNB1, NDFIP1, TMEM87A, CNPPD1, CNOT8, RTN3, CRBN, RNF138, LYZ, STK17A, HLA-DPA1, HELZ, SBNO1, PPID, TSNAX, NGLY1, PAK2, ELF1, CLK1, BCL11B, GZMH, CEP78, ITGB1, EIF2S3, RPL41, AHNAK, CUL5, RPL38, MTG1, TAX1BP1, KLF12, USP11, XAF1, SH3KBP1, WHAMM, SEC22B, NUCLEOLIN, SAT1, RAB1B, RPA2, ROCK1, MICU2, GOLGA7, NASP, ZC3HAV1, CDIPT, EVL, WSB1, CREBZF, CNTRL, INPP4A, CYLD, NDE1, RPS26, STAG2, ADK, PIAS1, USP4, SMARCA4, C11orf58, SHOC2, ZBTB44, HLA-E, GNAI3, GZMK, TOP1, VHL, SKP1, CHURC1, SF3B3, PPP1CB, CDC42, GIMAP2, ITM2B, ITSN2, ST6GAL1, PTPN6, OGFR, IMMT, CHD1, PITHD1, BDP1, CD53, PPP2R5E, AGTPBP1, CD82, EMB, VPS26A, FDPS, GPATCH8, CCNH, FAM111A, SCML4, RNMT, DIP2A, S100A8, API5, MACROH2A1, SETD5, XBP1, MYH9, RAPGEF6, CEP350, NPEPPS, RPS29, ITK, TRAPPC6A, H4C3, AKAP13, APBB1IP, VPS26B, CD3G, IVNS1ABP, ODF2L, IFI6, ADAM8, CCT4, SPATA13, TCF25, FUS, SRRM1, VASP, CD96, DCK, ALKBH5, ARFGAP2, ISG20, RAB2A, LY9, SRSF5, PHF20, TSPAN14, RPL7L1, HDAC2, BTN3A3, DCAF7, RAP1B, LDHB, ARHGAP15, RPS17, IDS, BPTF, SERINC1, FCRL3, ITGB7, ATRX, TTC14, FAM107B, GPR171, DHX36, SRSF1, AAK1, RAB11A, WIPI2, CCDC69, CHD4, GOLGA4, CAPZA2, MAD1L1, TC2N, PPP4R3B, YIPF4, CD164, CRTAM, CD247, STING1, ANXA6, ADD3, PRKDC, PTPRC, TMF1, OSTF1, TRIM44, SP140L, RSRP1, STX17, KANSL1, DDX3X, HUWE1, GIMAP6, MTCH1, NFKBIA, CCL4, PPP1R15A, HERPUD1, MT-ND6, ENY2, MRFAP1L1, PPM1B, PIK3IP1, ESD, DPM3, TPM3, WDR33, THRAP3, YPEL3, LBR, SUPT20H, SRP54, KIF22, HBP1, CMTM6, ARMC8, YME1L1, CYFIP2, ABCF1, BANF1, CHST12, AAMP, DDX46, PCMT1, PFDN2, PHC3, USO1, CNST, HNRNPA3, ZNF217, ARL6IP1, SMARCC1, FNBP1, HOPX, SEC63, USP47, MGAT1, CCT6A, RNF7, PCM1, OGT, LBH, TMED9, TIA1, ABLIM1, LYST, PRDX2, DOCK10, ARHGAP30, PNRC1, IFNAR2, NAAA, SENP6, SNRK, SLA, BCAP31, KAT6A, LEF1, CCT2, SH3BGRL3, LRRFIP1, RASGRP1, FLOT1, EIF4G1, TAF15, TGS1, TCEA1, SYNE2, CCT3, N4BP2L2, SMCHD1, NCBP2, BTG2, ZC3H13, UBE3A, CHD3, PHIP, SERPINB9, AP3B1, PRKACB, ETNK1, SLC25A38, ARID4B, RGCC, DR1, SLF1, BZW1, CCDC91, RBL2, NFATC2, EPRS1, PSIP1, LUC7L2, BLTP1, ILF3, BRD2, ACAP2, CMC1, ITGA4, LGALS1, PRPF40A, NUDT16L1, CCAR1, SIRT7, TMOD3, ARPC5, PSMA4, PPP4R2, SRRM2, UTRN, RPL23, DNMT1, PIM1, BBX, UBAC2, BRWD1, LMBRD1, REST, ERAP2, VCP, FAM133B, RPL7, JAK3, ATP1A1, GPR174, ERICH1, RPL27A, CYTH4, COPB2, ERGIC2, KDM5A, NUCB2, PTK2B, KAT6B, VPS35, NCOR1, UFM1, ST3GAL1, ATP6AP2, PRPF8, STK10, CD48, ANXA5, TNRC6B, LYPLA1, RNF213, RAB37, EIF1AX, IQGAP1, PFDN6, DDX6, RSBN1L, SPG7, ORMDL3, UBR2, IL27RA, APPL1, GLG1, XRCC5, ANKRD44, ZNF638, CDK12, HLA-DRB5, SRSF2, RAB29, CYTH1, UBC, COPZ1, ARL2BP, AASDHPPT, MBNL1, XRN1, B3GNT2, ATM, SSH2, TNKS2, GADD45B, STK4, RB1CC1, TMEM106B, TMX1, POLR2J3, TUBA1A, CHORDC1, FERMT3, CX3CR1, RBMS1, CD46, SMARCA5, MARCKSL1, MLLT6, IGSF8, CANX, RAB14, PCBP2, DIAPH1, SREK1, TRANK1, FYTTD1, UHMK1, TMED4, CCNL1, RRAGA, SPTBN1, SF3B1, SETX, KLRD1, PAG1, ZNF800, PLCG1, PPP1CC, OSBPL8, KMT2C, SLTM, CST7, RBM39, TRAF3IP3, MOB4, CYB5B, TERF2IP, XPO1, HLA-DQA2, RSF1, DIDO1, KCNA3, MIER1, ITGAL, USP9X, TUBB, AGTRAP, ATP1B3, SRSF8, RPN2, SYNRG, ITM2A, CD52, CAST, CUL4A, UBXN4, CD74, MZT2B, MT-ND5, USP34, DDX39B, PTBP1, RANBP2, DUSP1, PNISR, ASF1A, KLF6, ARID1A, ICAM2, RPS20, USP33, M6PR, FGD3, GRAP2, DDX17, DDX24, SAMD9, TAF7, FNTA, NDUFB1, HNRNPR, LUC7L3, ANKRD10, KHDRBS1, ARHGEF6, LIMS1, TMED5, PWP1, KRI1, XRCC6, NCOA4, SNRNP200, TMBIM6, MSL3, POLR2B, UCHL5, WASF2, CREBRF, TMEM123, RNF125, STAT3, GTF2I, U2AF2, LENG8, CCR7, ADAR, COPB1, AGGF1, NEMF, TARDBP, KLRK1, HNRNPD, PTPN4, RBM4, SH3BP5, SUMF2, AFTPH, RBM25, PRMT2, HNRNPH1, TXNIP, CDC42EP3, ZNF292, CPNE3, TCF7, BIRC6, ANAPC5, DDIT4, ATXN2L, ARGLU1, TTC3, B4GALT1, CPNE1, SELL, GLUD1, EPB41, PHF3, RTN4, KPNB1, GRB2, FTH1, CDC40, TAF1D, HSPA9, LPIN2, THUMPD1, TACC1, PPP2CA, RALA, CTR9, PDCD10, LASP1, TCP1, CELF1, BAZ1B, JAK1, DNAJB14, NIPBL, RNF216, DDB1, MTPN, HSPD1, PCSK7, DPYD, AP1S2, TPR, DCAF8, NDUFA3, XPC, POLR2A, DUSP2, SPN, EPC1, S100A9, TSPYL1, HSPA5, RRP1B, MACF1, NKTR, SPTAN1, BAZ2A, CASP4, DEK, SRPRA, SP3, SATB1, VPS4B, UBA2, PRKCSH, SEC31A, NCKAP1L, TLN1, RAB8A, ESYT1, PUM1, NAP1L1, HECTD1, TMBIM4, ALOX5AP, RAD21, HM13, TGFBR2, NUP210, ATP2B1, KTN1, RCSD1, ACTR2, EIF4A2, RASA2, XCL2, ZNF430, NUTF2, TMEM165, NLRP1, HLA-DPB1, USP8, KLF2, GOPC, PRPF38B, SAFB2, LONP2, AKAP9, CLEC2D, UBB, PSAP, ITFG2, VMP1, RBM33, SLC44A2, SECISBP2, NR3C1, LETMD1, PPP1R2, HP1BP3, UTP23, USP48, TMEM170A, LSM14A, HSP90AB1, RBM27, KMT2A, PIH1D1, TSC22D3, MYADM, FGFR1OP2, NOSIP, ASH1L, RNF149, CCNL2, CAND1, HLA-DQB1, SRSF4, CAMK4, HSP90AA1, IFITM3, ANP32E, TMPO, CHI3L2, SRSF11, FLI1, DCAF5, DYNC1H1, KLRB1, ZNF24, IKZF1, SFPQ, APOL6, EFR3A, PRMT1, FUBP1, ZFP36, EMC10, GBP2, HDAC1, HERC1, OFD1, ERP44, BCLAF1, SMIM7, PDIA4, PRP4K, TMC8, DDX18, SUPT16H, IER2, HNRNPU, SMG1, NUMA1, PTBP3, MYLIP, PPP3CC, PRKCH, USP15, S100A11, MARCHF6, DEF6, PYCR2, DOCK8, USP16, MT-ND4L, IPCEF1, UBQLN1, RTF1, CREB1, RICTOR, LINS1, KIF2A, ARF4, SNRNP40, AFF4, SH2D2A
Column: 41514_2024_185_MOESM8_ESM.xlsx-CD8_Tcm-name

Paper: PMC11606963 (part 16 of 27)
